Paper: PMC7447310
Gene lists read by software from the paper's tables and supplementary files (Rummagene). Names were converted to human gene symbols, whatever the organism studied; row order is not kept.

Column: ijmm-46-04-1321.nxml--Symbol
Caption: closely associated to angiogenesis and maturation were found. The 10 genes are listed in **Table III**  Differentially expressed genes from RNA-seq related to angiogenesis and maturationMAPK7TPM1RRBP1PTPRKSEMA4DHSP90AA1PRKD2PFKFB3RGS4SPARC
Genes (48): PJA1, NRP1, PITPNA, ATP2C1, PFKFB3, NFE2L1, RGS4, ATP6V0E2, INPPL1, GLIS2, ZNF839, CCM2, PPT1, CBL, COPS7A, SPARC, TMED2, B2M, ZNF17, PABPC1, PLEKHM1, COQ8B, SPINK5, TUBGCP2, MBD1, PAICS, FBXL5, CNOT9, TSNAX, ENO2, SFXN3, UBFD1, TNIP1, PSME2, MARK2, PISD, NAGK, PTPRA, CDK19, GPSM1, ZNF217, NBPF14, ELP5, GLT8D1, TPR, KIF16B, ARL13B, ARL6

Column: ijmm-46-04-1321.nxml--Name
Genes (10): PFKFB3, SPARC, RRBP1, PTPRK, HSP90AA1, TPM1, PRKD2, MAPK7, SEMA4D, RGS4
